Gene lists read by software from the paper's tables and supplementary files (Rummagene). Names were converted to human gene symbols, whatever the organism studied; row order is not kept.

Genes (261): CSNK1G1, OR11H4, MRPL30, NOL9, MYDGF, BAG2, SRP9, TMOD3, MRPL42, BRAT1, NUDT12, AAK1, GSR, LRIF1, LOX, CTBP1, CD320, CANX, ZNF510, MRI1, LANCL2, RAG2, ARHGDIA, FRRS1L, LIPI, POLR2D, SOD2, TAS2R42, LTC4S, ICMT, SRD5A3, RPS19, FCF1, ZNF638, RPS3A, POLH, TAF1D, EIF2AK2, HOOK3, MTHFD1, FGF2, GCFC2, MARCHF7, UBXN7, GGT1, CHEK1, ERO1A, POLR1A, RCC1, PRKCSH, CBX5, DEGS1, CPLANE1, PTPN14, TNFRSF13C, CSAD, BBOF1, PIK3C2A, WDR12, ABCE1, SLC66A1, SMG1, LRRC37A3, ANAPC11, TSPAN31, PHACTR4, ATAD3A, SPRYD7, SLC26A2, ARIH2, RPL27A, CENATAC, MLXIP, ARMC5, KIAA0586, NXPE3, RNH1, NBPF1, TFPI2, ADSL, MRPL55, AIMP2, SNRPD3, SCAP, CHSY3, MED18, FOXRED2, PRKAR2A, FBXL20, PRR11, ASIP, KGD4, CCDC125, CINP, SPG21, UBB, MED26, TMPO, CLPB, UBE2B, SRFBP1, INIP, ZNF326, TBC1D1, RPL37A, OPN3, FBXL19, CYB5A, FOXK1, LETM1, PSMC1, INPP5B, CAND1, HELLS, PDP2, MRTO4, IVD, PHAX, NOP58, CTSB, EZH2, SLC25A3, DTWD2, SPRING1, DHFR, PSMD12, BTAF1, RPL7L1, EIF3M, RBSN, SERBP1, RBM14-RBM4, GNB4, UBA2, VHL, XPOT, YDJC, NOA1, METTL2B, H2AZ2, CDS2, MCM8, TRPM7, POPDC1, TMEM192, SNRPD1, HSPA4L, MTDH, MPLKIP, GTF2E2, EIF3I, RPS6, SRSF6, SPPL2A, HHEX, DFFA, NEFH, LRRC57, HEATR3, XPNPEP3, ANKS1B, C11orf58, SRSF4, CYCS, ERCC8, ZNF562, NUP155, ZDHHC20, GTF2H3, SFXN1, ANKRD36B, MISFA, RBBP9, STUB1, SLC35F5, RCAN3, ATG12, CCSAP, SH3BP4, SMC2, SYCP3, CCDC124, PTPN9, ZSWIM9, ZNF8, RPF2, SSR1, SMIM45, TMEM38B, FAM120AOS, GJC1, THOC5, CEP78, SMU1, CEBPZOS, DPP7, GFM1, ALKBH3, MRPS30, ARPIN-AP3S2, PRORP, COX18, FKBP11, PLBD2, MICAL1, GDPD1, PEX26, CYP20A1, PDE12, DENND4C, PAICS, DDX56, PSMB2, ZNF714, CYP2R1, ZYG11B, PXMP4, NDUFS1, LZIC, FKBP15, UGGT1, TMEM38A, TEFM, BSDC1, DIP2C, GINS1, KAT6B, GNL3, KLHL11, KIAA0930, RFC2, FAABTP, LIMA1, MKRN1, ACTR3B, IDH2, UBXN2A, PGAM5, DDTL, DNAJC28, RRP36, AFMID, NUP43, IFNAR2, ZNF621, RBBP4, MDM2, MT1HL1, AFG2A, HAUS2, LYRM7, SPCS3, ZNF527, SF3B3, MMACHC, PTGFR, ACOX1, BDP1, MCM4, SSR3, ZNF276
Column: 41588_2025_2430_MOESM3_ESM.xlsx-Table_S1-SYMBOL

Genes (16): RPAIN, NSA2, OPN3, STUB1, SLC7A6, SMAP1, SH3BP5, CTSA, VPS4A, NCOA4, TAGLN, ZNF551, KLHDC2, ACAT2, LGALS8, RBBP4
Column: 41588_2025_2430_MOESM3_ESM.xlsx-Table_S2-sense_gene

Genes (15): FAM169A, TIMM23, PLTP, HEATR1, JMJD8, B3GAT2, SLC7A6OS, TCP1, CHML, PDF, C1QBP, ZNF154, PCSK7, SYNC, NEMF
Column: 41588_2025_2430_MOESM3_ESM.xlsx-Table_S2-antisense_gene

Genes (393): FBXO46, CLPB, WDR88, ZNF669, HLA-DQA1, SIRT2, AKAP6, CINP, DDX19A, SPTBN2, ZNF514, NUDT18, VPS53, KIF13A, SEPTIN11, ZNF426, AP5B1, ZNF816-ZNF321P, C17orf75, SCG2, ZNF852, SPPL2A, ADAM19, PDCL, HYCC2, EXOC8, ZNF43, NEFH, HERPUD2, FBXL18, DCBLD2, ERGIC2, TMEM192, ALDH6A1, MSRB1, RBM39, HAUS4, CNPY2, NOA1, FBXL20, GRSF1, ZNF846, DCLRE1C, PGGT1B, CASTOR2, POLR2D, ZNF445, XTBD1, UMAD1, GCC2, LOXL2, RFC5, POPDC1, CLCC1, HDIP1, RPS20, APBA3, GATD1, METTL16, DESI1, ZNF836, RBM28, COX18, ITGA11, MEAF6, UPK3BL2, AMBRA1, CS, POLN, PLD3, RPRML, ZNF320, SERBP1, MCUR1, GPN2, NDUFC2-KCTD14, ARSG, CCDC80, SLC17A5, LYRM2, MRPS33, WSB2, ZNF652, AFF4, ZNF70, KLHL27, ICMT, PAAF1, PGAM1, PSMD12, PURB, PLD6, CACNA2D1, RASSF8, GJC1, RPS6, MBD3, PUS7L, RSPH3, PRKAR2A, DNAJB13, NDUFS1, TXNL1, WDR77, ESYT2, GDE1, ZNF232, DHFR, PTCHD4, ZNF564, RPGRIP1L, DTWD2, GSR, INIP, GFOD2, GTF2E2, SLC12A6, TLDC2, METTL6, ZFP30, TRAF6, UCP2, ZNF562, NPIPB13, ZFYVE16, GPBP1L1, ZNF394, EEF1A1, SYNRG, LRRC57, ZNF668, C18orf32, WDR4, SPG11, LANCL2, MRPS10, ARPIN-AP3S2, TPM2, DENND4A, ZNF160, IMMP1L, ZNF587, FEN1, MORN4, GP6, CBX5, SLC43A2, ANKRA2, SLC33A1, LRPAP1, RBBP9, GABRB3, TIAL1, PSPH, COL8A1, ARMH4, SLC30A4, DFFA, ANKRD36B, SIX4, LRP11, TNFRSF10D, PDE11A, CCDC43, USF3, CTSB, NRBP2, EXD3, FRMD4A, NICN1, ZNF347, ENAH, IL17RB, CPLANE2, TMEM59, ZNF418, JPH2, TASOR, SUSD5, RPS29, ZXDC, VPS4A, HSBP1L1, SSU72, AKT2, SLFN12, FAM25A, ARMC1, EFEMP1, SLC35F5, TRUB2, CRLF3, FN1, PDE12, PSMA8, C6orf132, POLR2B, TRAPPC3, POLR1A, SMU1, TIMM23B, ZNF607, USP39, ARMC5, TNFRSF9, TRMT10B, OGFOD3, TPMT, SDE2, CLPX, ARHGDIA, ZNF483, NOL9, SLC25A51, ZNF737, MESD, SMAD9, ZNF626, NPC1, CBY1, VPS29, MRE11, SYNJ2BP-COX16, SSR1, CCDC32, CHERP, GK5, SPDYE5, PDF, IFT22, NUP155, PTGR1, ALDH7A1, TAF13, ST3GAL2, IRGQ, DSE, SLC20A2, GPLD1, ANKS1B, SSR3, MED7, ELP4, NUP43, MAN2B1, AJUBA, YARS2, CTSC, SPAG9, ZNF329, ZNF724, BCL2L1, ZNF888, PHTF1, PEDS1, DDX52, EXOC5, DSEL, SUMO2, UTP6, SPDYE2B, RPL37, TOP3A, ANKRD26, L2HGDH, FAM120AOS, PMS2, MTCL2, RBSN, MSANTD4, RAD1, PXMP4, ZNF551, UBXN7, SERINC1, PSMG2, POM121C, CWF19L1, SLC51A, ACOX1, RHOBTB2, PIP4K2B, BPNT1, TLCD2, EXOSC6, JPT1, LYG1, TYW5, TLK2, SNRNP35, SYDE2, DLC1, RAB2B, ZBTB3, IL17RD, GPR157, MXRA7, EFCAB11, IQGAP2, CRPPA, SGTB, RNF149, NT5C2, PPM1K, KIAA0930, ZNF785, TPST2, RPS27L, CEP104, TMED5, TNFRSF10A, XKR6, ERCC8, DYNLL1, SMIM7, ORC2, GDAP2, KIAA1143, AMZ1, KNOP1, PLCE1, MED26, ZDHHC20, ARRDC1, FHL2, ZNF345, GLIPR1, LRRC37A3, DUSP18, IKBIP, DBT, UBC, TCFL5, RPS15A, C17orf67, GGCX, RPL23, H2AZ2, SOD2, AAK1, KLHL11, ATG12, ZNF786, VPS41, GNE, TEP1, SPRING1, N4BP2L2, CENPC, OPA3, MTPAP, C1orf167, CYCS, FAM3C, TFDP2, TEKTIP1, SENP2, METTL8, SLC35E1, METTL2B, PAFAH2, LZIC, SLC25A16, PGAP1, ZNF432, ICE2, MRPS23, WDR12, THOC5, SPRYD7, PSMB2, RNASEH1, ANAPC11, ZNF708, NUDT4, OSTM1, SLC35F4, EIF2AK2, PTPN14, AP1S3, PTP4A1, GNB4, HAVCR1, PLAAT2, GOLGA3, MYH9, SCO1, LNPK, CEP89, DRC9, SHROOM3, GFPT1, ZNF850
Column: 41588_2025_2430_MOESM3_ESM.xlsx-Table_S3-SYMBOL

Genes (43): ADAR, DDX3X, TBK1, TRAF6, ANKRD17, TKFC, JAK1, TRIM25, ATG12, TRAF3, USP17L2, IFNA1, RNASEL, IFNB1, PDPK1, IFNAR2, PIAS2, IKBKG, IKBKE, IKBKB, STAT1, MAVS, TYK2, IFIH1, ARL5B, CHUK, TNKS, ZCCHC3, DDX60, NAP1L1, DHX58, RIPK1, ATG5, RIOK3, IFNAR1, FADD, PCBP2, IRF9, IRF7, IRF3, TRIM13, RNF123, CARD11
Column: 41588_2025_2430_MOESM3_ESM.xlsx-Table_S4-gene

Genes (329): SOCS2, IL1RN, BAG1, CDKN1A, CCL2, ELF1, SLC25A28, PMAIP1, HLA-E, VEGFC, ANGPTL1, LGMN, NAMPT, OAS3, SMAD3, CCNA1, PSMB9, B2M, NAPA, HLA-G, SPATS2L, PMM2, MT1X, ZNF385B, CGAS, FAM241A, XAF1, FUT4, CD69, ATF3, ANKRD22, PNPT1, MVB12B, AIM2, DDIT4, COXFA4L3, IFI30, CCL4, MT1F, C1S, ADM, MCOLN2, TENT5A, HSH2D, NRN1, IFI35, PXK, LGALS3, CEBPD, IRF9, SIRPA, ARHGEF3, BTN3A3, BCL2L14, GPX2, MT1M, CXCL10, DDX60, TLK2, SERPINE1, BST2, CMTR1, BUB1, ABTB2, LMO2, USP18, STARD5, RNF114, LY6E, AQP9, ULK4, CCL5, PLIN2, VMP1, RNF19B, GBA1, IFI16, NCF1, JAK2, DDX3X, IFITM2, ERLIN1, RNASE4, MYOF, THBD, ZBP1, OGFR, GALNT2, STAP1, HES4, CCL19, SAA1, ALYREF, TLR3, FNDC4, HERC6, CX3CL1, NDC80, DEPP1, PLSCR1, DCP1A, ISG15, EPSTI1, NFIL3, GCH1, MASTL, RETREG1, ST3GAL4, STAT1, IRF7, OASL, ODC1, GCA, IFI44, OPTN, MSR1, PADI2, ARG2, TNFAIP3, CPT1A, MAFB, SAMD4A, EHD4, IFIT1, TAGAP, SUN2, SPSB1, TMEM255A, SNN, IL1R1, CYTH1, RTP4, GJA4, PIM3, TAP1, MAX, ADAR, SLFN5, BLVRA, CHMP5, GLRX, ANKFY1, CD274, IL6ST, AMPH, GAK, CCL8, CD38, SCO2, CFB, TRIM34, GBP5, FCGR1A, LPCAT1, SLC1A1, TDRD7, SERPINB9, ETV6, HLA-C, PARP9, MAFF, CD163, MCUB, SCARB2, CD80, NPAS2, APOBEC3A, BATF2, MT1H, LIPA, SPTLC2, CCDC92, JUNB, SLC15A3, GBP4, GZMB, HELZ2, SECTM1, ABLIM3, PLAAT4, PDGFRL, APOL2, TNFSF10, ADAMDEC1, SLC16A1, TNFSF13B, ETV7, IMPA2, IFI27, IRF2, IFI44L, AHNAK2, CES1, PHF11, ATP10D, LEPR, TMEM140, AKT3, APOL1, TRIM14, TRIM5, WARS1, HEG1, HK2, MAP3K5, MX1, TMEM51, NEURL3, NOD2, PUS1, IL15, NMI, UPP2, CD9, B4GALT5, STEAP4, IFITM3, LAP3, HESX1, ACSL1, BMAL1, IFNLR1, RTCB, SOCS1, PSMB8, TRIM38, TCF7L2, OAS2, TREX1, MKX, IL17RB, HLA-F, GBP1, C4orf33, TRIM21, ANXA2R, MCL1, CLEC2B, RGS1, MAB21L2, NT5C3A, CDK17, IFIT5, VAMP5, RNF213, RIGI, S100A8, IDO1, IGFBP2, CREB3L3, CD74, IFNGR1, MICB, TXNIP, PTMA, RBCK1, TNFAIP6, TRAFD1, TNFRSF10A, CXCL9, PPM1K, TIMP1, IL15RA, P2RY6, MAP3K14, EIF3L, PFKFB3, GK, CLEC4D, IFI6, COMMD3, CRP, DUSP5, PDK1, LAMP3, CYP1B1, RPL22, UBE2L6, FFAR2, CCND3, JADE2, EXT1, KIAA0040, PI4K2B, CLEC4E, CSRNP1, MYD88, CCR1, FNDC3B, CASP7, ENPP1, MARCKS, BCL3, G6PC1, TFEC, FZD5, CTCFL, GEM, CXCL11, FKBP5, SLC25A30, PARP12, MT1G, IFIT2, DTX3L, SERPING1, PML, PNRC1, MTHFD2L, NCOA3, IFIT3, ISG20, UNC93B1, GBP3, RBM25, TRIM25, PRKD2, RASSF4, TYMP, SAMHD1, SP110, TBX3, LRG1, TAP2, TMEM268, WHAMM, GBP2, CRY1, ALDH1A1
Column: 41588_2025_2430_MOESM3_ESM.xlsx-Table_S6-list_of_331_Interferon-Stimulated_Genes_ISGs

Genes (5): RIGI, ISG15, DTX3L, IFIT2, OAS2
Column: 41588_2025_2430_MOESM5_ESM.xlsx-extended_data_figure_2e-Unnamed_0

Paper: PMC12695637
